Gene lists read by software from the paper's tables and supplementary files (Rummagene). Names were converted to human gene symbols, whatever the organism studied; row order is not kept.

Genes (1426): HELZ2, NEFL, RPS20, CORO1C, EP400, PCBP2, KRT6C, PKLR, COPB2, ERAP1, THOC7, ENO1, ARSA, MT-CO2, ADD3, RAB4B, PTGIS, SORBS3, ABCF1, PSMC5, DDT, ZYX, PGAM4, ANPEP, NACA, PDLIM7, TXNDC8, STX12, PSMB2, EIF2S3, KRT14, TWF1, YBX2, PSMD14, GPC6, CALR, GLOD4, CAT, CUL4A, CPNE7, SH3GLB1, FN1, LMAN2, GLRX, NLRP9, RPS25, PARVA, HCK, LRRC59, ALDH2, CDC37, TMEM263, HSD17B4, PEA15, EEF2, PSAT1, H1-5, CAPNS2, AIFM1, BLMH, PSMB6, HSP90B1, RPS13, XIRP2, TMED10, AKR1E2, NDUFS8, MAP1B, SERPINH1, PSMA2, HSPA1A, KTN1, RBP4, VAT1, RAB23, KRT28, NONO, ANXA5, TMEM43, PAFAH1B2, DECR1, FAM89B, PYGM, PHB2, ARPC5, A2M, MTAP, AARS1, GNB2, MYO15B, SSBP1, U2AF2, ERLIN2, CAPN2, THBS2, ALDH1L2, PDIA6, RPL24, PSMC4, HTRA1, PGRMC1, G3BP2, NANS, ALDH1B1, SFXN1, RTN4, SEPTIN11, SAR1A, PPP4C, WDR87, PREX2, HSP90AA1, ACOT7, UBE2V1, AIMP1, MSN, STRAP, SEPTIN9, DHCR7, TOM1, CDK5, CSRP2, DCN, UBA52, NEXN, RASA3, SARS1, MRTO4, GFPT1, SSB, IARS1, PSMB5, TRIM55, UGGT1, IRF1, HNRNPCL3, PPP1CB, MYH10, TUBA1A, TRIM25, EIF3A, CASP3, LAMP1, RRBP1, PPIB, CALML5, GOT1, ITIH2, AKR1D1, CS, AARD, GYS1, SYPL1, TSLIG3A, FTL, ILF3, GRHPR, RETSAT, NRXN1, TPM1, OXSR1, ATIC, ARF5, PAFAH1B1, CYB5R3, RAB8A, KRT4, TM9SF3, HSPB6, PEBP1, CTTN, PYGL, SHMT2, P4HB, TMT1A, XYLT1, COL6A1, PSMD11, KLRB1, CNN1, SYNPO2, KRT72, SEPTIN14, TIMM13, RAB5B, ADH1B, DDX4, PLS3, LAMP2, FBN1, CLIC4, RUVBL1, RPLP0, PFKP, HNRNPC, RRAS, TCP1, NAGK, ACTC1, TMPO, NIBAN1, RAB3C, STT3A, H2BC1, HSPD1, CPNE6, FBLIM1, RDH10, CD9, OCRL, MYH11, HEBP2, COPE, RCN1, GBA1, LTA4H, LXN, G3BP1, RPS28, RPS10, CALU, FKBP7, ACLY, XPNPEP1, DARS1, NDRG1, NAPA, SUMF2, LGALS3, RRAGB, FAM114A1, PDIA3, DDX1, PRKAR1A, FKBP2, SATB2, TXNL4A, ERO1A, PSMC1, TLN2, SEC24D, TAGLN2, CHCHD3, TPM2, TRB, RAN, RPL32, GNPDA2, RIOX1, CCT2, RAB11A, NPHP4, HADH, MTDH, IGF2BP3, ITGB5, CALD1, RAB1A, RAB24, PFDN2, ACTG1, RCN2, IPO5, SEPTIN7, PRKRA, MAT2A, EIF4H, KATNAL2, ACTA1, SEC61A1, ATP1A2, RPGRIP1L, UCHL1, TXNL1, ANXA6, RPS27L, ANXA7, CPNE4, DNM1L, SND1, GFPT2, RPL8, XPO1, AK3, CCDC175, ITGAV, CDK6, KRT79, COTL1, NPC2, NME2, ARHGAP1, RAB21, RAB3D, SLC25A31, HSPA4, S100A10, NDUFV2, HK3, SEC61B, MAP3K1, CDK13, CASP8AP2, RTRAF, CAPZA1, NPM1, SLC1A5, HADHB, TUBB2B, BAG3, SEC23IP, H4C1, SLC25A4, ALCAM, GNA13, CDC42, AKR7L, PPP1R12C, YKT6, PGM3, KRT3, BSG, ALDOC, STOM, SEPTIN8, TFRC, RPL13A, COL6A2, PPP2CA, RAB6B, KRT8, TGFB1I1, DNAJB4, APOL2, DBNL, GPX8, TRAP1, PABPC1L, PSMA6, GPD1L, TUFM, NOP56, BCAT1, RPL18, EIF4G1, SURF4, RDX, HNRNPM, ASS1, ITGA2, RPL5, AKAP12, LYN, UQCRC1, ACSL1, NME7, RBM3, PRDX6, SRSF3, PRP4K, EWSR1, CDRT15, SNX2, UBE2NL, SFN, RER1, PGLS, HDGF, RAB39B, SLC25A3, CAPRIN1, PTGR1, TUBB4B, CAPZB, RAB5A, CPNE9, CNPY2, EIF3B, LMNA, LMAN1, SRM, ANXA10, MYL12B, PRKAR2A, PDCD6IP, SH3GL2, ATP2A1, PFKL, RAB14, DES, SEC23B, CDK17, HSPA4L, NIT2, PDCD6, KRT1, BCL2L14, HSPB1, MYLK, EIF2S1, KRT17, APOA1, CUL4B, VARS1, AK1, GSTM2, RALYL, TUBB1, KRT18, MMP2, COX6B1, SNRPE, NUCB2, TXNDC5, ARL1, RPL10, LOXL2, TUBA1B, CFLAR, P4HA1, POTEE, VDAC2, ALDOA, PRKG1, ANXA4, ARHGEF11, OTUB1, FBLN2, RPL12, PDLIM3, TWF2, PICALM, IDO1, NEFH, KIF5B, RALA, FERMT2, VIM, CTSD, ALDH1L1, TMEM33, CROCC, APRT, PLOD1, AKR7A2, ELOC, APEX1, NUCB1, NAPB, TPD52L2, TBC1D4, ASAH1, FAHD1, NUCLEOLIN, DYNC1LI2, RAB5C, AHSA1, PDLIM4, ZNF541, IKBIP, KIF5C, PSMC2, AIMP2, FLT1, TUBA8, ANKHD1, CASP6, PLS1, AGRN, LMOD1, UGDH, PCNA, LCP1, TLN1, USO1, ATP5MF, THY1, AKR1C3, RUVBL2, RPS11, PPP6C, HLA-E, INA, RPS16, GPX1, ACTR3B, NAMPT, CIMIP4, SAR1B, SAE1, CCDC180, PTGES3, SERPINE2, FARSB, CPNE2, ESYT1, DPP7, ARPC4, GAPDH, DPP3, ACTN2, ACTR1A, ERP29, RPS7, PDLIM2, PSMB3, GNAI1, POTEF, SRSF10, PSMD2, PSMC6, CNN3, TGFBI, PPA1, KRT2, LMCD1, GSR, RPS5, PIP4K2C, MVP, PABPC1L2A, EHD1, TMED9, SPTBN1, RPN1, EMC2, SLC25A24, RACK1, ARPC3, NAGLU, TES, POFUT1, PSME1, H2BC12, PGD, RPS4Y1, MEST, EPHX1, C4A, FUS, PSMA5, TXNRD1, RPSA, ST13, MYO1C, MDH2, PSMD4, SERPINB2, RPL30, PALLD, TMX1, EIF4A2, ATP1A3, IQGAP1, RPS4Y2, RPS12, CLPTM1, SRSF1, SEC22B, SNRPB, ENG, XRCC5, FBN2, NT5E, PAPSS1, PREP, KARS1, RPL22, SET, SLC75A1, NSF, CCT8, CANX, YWHAG, UBE2N, ASMTL, BPIFA1, PTPN12, RAB33B, RPL6, HNRNPH3, RPS4X, FLNC, PRDX3, EEF1A2, HM13, ARL6IP5, ARPC1B, YWHAZ, PPP3CA, EEF1A1, VCP, KCTD12, SCARB2, RPL3, DTX3L, COPG1, MGST1, TMED7, ACSL4, TMEM131L, PTER, ASPH, MAPK9, MIF, SRSF7, TUBA3C, FLNB, GALK2, TMEM205, RPL27, PPP2R1B, RAB2B, CFAP95, MARS1, RAB13, CNPY3, GALNT2, GPI, UBQLN1, MAP7D3, PTGS1, MYADM, SEPTIN10, DDX17, SFXN3, NPEPPS, FKBP11, PGM1, TRIM28, RPS14, SPARC, FBLL1, HACL2, HNRNPAB, G6PD, IDH2, BASP1, RPL18A, SRP9, WASHC4, RNH1, CAST, VAPA, YWHAQ, CTSZ, S100A16, NIBAN2, CTPS1, EIF4A3, RANBP6, MAP1LC3B2, KDF1, TIMP1, GSTM3, TINAG, RAC1, CMAS, EEF1G, SDHA, MYH9, REV1, CMPK1, FAM3C, FKBP10, SH3BGRL3, EXD1, NLRP14, KDM5D, GNB4, AFG2A, POTEI, LASP1, SRI, CDK16, CDV3, PPP1R9B, CCT4, SYNCRIP, SLC25A5, RPLP2, ADH4, ATP2B4, ESYT2, PPA2, COL3A1, RPL9, PSMD6, ACBD3, MCTS1, VKORC1, RPN2, RPS2, VTN, ATOX1, RSL1D1, HSD17B10, PRPF40A, VASP, HNRNPUL1, RAB7A, FHL2, SPTBN4, UBE2L3, NES, PPT1, ANXA11, YBX3, RPS6, PTK2B, SUB1, CRABP1, PPP2R1A, HBD, SUGT1, RAB8B, ADH5, RAB12, RO60, EIF2S2, PGM2, CDIN1, POGLUT3, PSMA3, EIF4A1, KRT25, RAB43, SOD1, CRTAP, RAB6A, KRT19, TUBB, BLVRA, CCT6A, ATP5F1B, RPS18, HSP90AB1, NDUFAB1, LRRFIP1, ARF4, KRT6B, GORASP2, MAPK15, PTBP2, LIMA1, PRDX4, MBOAT7, AMDHD1, AKR1A1, H2AZ1, PABPC1, UBA1, GNA11, MTERF2, POTEJ, RHOG, QARS1, F5, CPNE3, VCAN, LYZ, TMOD2, TPM4, COL6A5, KRT5, RPL10A, TKT, EPDR1, CENPE, PCDHB2, TM9SF2, HNRNPF, COLGALT1, ATP2A3, P3H1, AFP, CRK, PFDN5, AP2M1, EIF3F, GNAI3, CRIP2, STT3B, XPOT, ARHGDIA, IMPDH2, HNRNPH2, PTGS2, PGRMC2, CTSA, HNRNPDL, CPNE5, MAPK3, CSE1L, GSTP1, PHGDH, RPL23, HNRNPK, HLA-A, CAV1, YARS1, SULT2B1, PPP1CC, YWHAH, ATP12A, ALDH18A1, LOX, CFL2, CKB, EEA1, PPIC, MARCKS, COPZ2, PCMT1, H2AC4, AP3B1, MYL1, SRR, SNTB1, RAB3GAP2, RHOC, RPS24, EFEMP2, PRCP, ENO3, PKM, FLNA, KRT73, CSRP1, SOD2, GDI1, YWHAB, HSPA8, CRNN, HMOX1, SNAP91, KRT71, CSDE1, LDHB, RARS1, AKR1C4, SEPTIN2, CSNK2A1, GART, FKBP1A, GANAB, CIRBP, XRCC6, SEPTIN6, HNRNPA3, TUBB6, MDH1, COL6A3, PRAF2, PCBP1, MRC2, FUBP1, KRT75, TRMT10C, ATP5PD, ILK, NUTF2, STOML2, AK2, UBE2V2, TFG, ZNHIT2, ERLIN1, SFPQ, NSDHL, TPI1, ACAT1, HNRNPH1, PRKACB, PURA, DBN1, PIR, HNRNPA2B1, P4HA2, DHX9, PYGB, ATP1B3, PHOX2A, APMAP, SOAT1, KRT76, TPBG, ECHS1, PFDN1, RPL14, SAMD14, KRT6A, PLOD2, NNMT, KRT10, HEXB, REXO2, PAICS, RPL23A, GLUD1, SLC25A6, PRPH, SNX3, F2, HBB, PLBD2, GAA, RAB30, GLIPR2, CTSC, PSMC3, CAPN1, DDX3Y, PDLIM1, EPRS1, TIMMDC1, AKR1C1, AP2A2, RAB39A, GNAL, AP2B1, TUBB4A, CNBP, GLS, ERP44, TUBAL3, PAIP1, CD44, SGSH, UAP1, RAB2A, HSPE1, KHSRP, KDR, SERBP1, GLO1, DYNC1I2, COPS4, CORO1B, PSMB1, MFGE8, HNRNPA1, DNA2, EFEMP1, ARPC1A, SEC63, ATL3, P3H3, NAXE, EZR, SEC24C, NOP58, EIF5A, DDX21, HNRNPCL1, NARS1, USP5, PPP3CB, ALDH9A1, TMX3, RBP1, HSPH1, TEX9, DLST, TPR, RPS8, CFAP58, HK1, RTCB, LAP3, LPP, KRT27, GNA12, KIF1C, KRT77, RCN3, ACTN1, COPB1, EEF1D, XPNPEP3, PRDX1, HSD11B1, ISLR2, RPS15A, RAB3A, DDX5, S100A11, GLB1, COL12A1, PZP, SEC13, CXorf38, CTHRC1, DDX39B, TNS1, GBE1, PCK2, RHOA, CAVIN1, RAB15, LDHC, RAB37, NENF, CCT7, TARS1, DNAJB11, CTNNA1, MTPN, PRDX2, TF, SEC11A, GSTM5, POLK, PSMA7, PTX3, RAB1B, STAT1, SEC31A, C3, LARS1, IDH1, ASNS, PARK7, ATP2B1, ETFB, POPDC1, FASN, H1-3, TNC, IGFBP7, PPP1R7, EIF3M, MAPRE1, SERPINF2, ALDH1A3, GAPDHS, GSN, APBB1IP, PSD, ILF2, GNG12, LTBP2, ACTR2, KRT9, VCL, DPYSL3, RPL11, HSPA2, FGFR4, PTBP1, LDHAL6B, TIGAR, EIF3G, POSTN, KRT16, RRAS2, HBE1, PDGFRA, PCDHB16, AP2S1, GNAO1, TRIM58, HEXA, NEK7, HYOU1, TMSB4X, GNAS, RAB10, RNASEH2B, L1TD1, TARDBP, EHD2, GSDME, ACTA2, POLI, PRKCSH, HNRNPU, RNPEP, FBLN1, SELENBP1, EHD3, PPP2R2A, HSD17B12, H2BC17, PSMB4, ADH1A, KANSL1, RSU1, ARL6, KRT13, PSMD1, EIF4G2, CFL1, TEX15, RPS3A, SPACA6, CAND1, GNAI2, HINT2, ATP5F1C, DCTN2, PA2G4, MYL9, CALM1, CDK1, PADI4, IGFALS, PRMT1, TUBA4A, COPG2, SLC3A2, RPLP1, VPS35, NAP1L1, GCN1, HLA-C, CKAP4, TECR, GSTO1, PSMD3, HARS1, KRT20, STIP1, FABP5, CBR1, CCDC144A, RPL7A, PSMA1, RPL27A, CPNE8, VPS26A, NEFM, HFE, CTNND1, COL1A1, EEF1B2, PCBP3, RPL17, TUBB8, CNDP2, HSPA5, ACTR3, SETSIP, PDGFRB, SCRN1, ATP2A2, SSR1, ADH1C, HNRNPD, SSR4, TMEM167A, COL5A2, PGAM1, PABPC3, GGT5, RPL19, RPL4, TAF1C, TPM3, CYFIP1, MAP4, ERGIC1, EIF6, GNAT3, MAPK1, PPIAL4A, PFKM, FLT3, PLIN3, WARS1, PDLIM5, CAP1, PPP1CA, NQO1, AMIGO2, VAMP2, CPOX, PHB1, CD59, ATP1A4, FHL1, RAB4A, SRP54, COL1A2, ITGB1, PXN, DSTN, H1-6, FSCN1, HPRT1, KRT15, RPS21, HSPA9, PAPSS2, DDOST, SAMHD1, GRN, NAP1L4, ADSS2, FLT4, EIF3E, KRT7, SH3GL1, THBS1, MOGS, HP1BP3, PCK1, PFN1, MYL6B, TGM2, PNP, LMNB1, TALDO1, CCT3, CCT5, KDM5C, IBTK, CBR3, NME1, SLC7A5, PDIA4, AP2A1, ARL8A, CLIP2, PABPC4, ADH7, CAVIN3, PLEKHS1, FH, NLRP5, ATP1A1, RPS27A, TXNDC17, CAPZA2, OAT, PSAP, PROCR, PSMA8, SH3BGRL, CCDC12, MYL3, SCP2, PSMA4, GNS, ATP6V1A, IMPA1, PRPS2, VKORC1L1, RPL13, PALM2AKAP2, GDI2, DDX3X, ATP5PO, AHCY, MYOF, UBE2M, ELOB, TXN, KIT, ENO2, TUBB3, HNRNPR, MYH14, RPL29, HADHA, RPL7, GNAT1, VDAC1, CAPNS1, DAD1, IMMT, ALB, GC, TPP1, KRT74, AHCYL2, PSMD12, ATP5F1A, H6PD, TUBA1C, CNN2, SRSF11, SERPINB6, DPYSL2, YWHAE, LDHA, SRPRB, LIMS1, VDAC3, CHSY3, TSTD2, TAGLN, IAH1, C12orf57, HNRNPL, MYL6, LDHAL6A, RAB3B, SLC16A3, GARS1, ZNF461, HMGB1, FBLN5, LTF, DDX6, HSPA6, RANBP1, KPNB1, ASH1L, MTHFD1, PLIN2, TAGLN3, PMFBP1, GINS2, SPCS2, PSME3, COPA, ATP5PB, FAM120A, PRRG3, CPNE1, HDLBP, COL5A1, RAD23B, GOT2, CYGB, APOE, IGF2BP2, PPIA, CLTC, RPS17, RAP1B, ARPC2, YBX1, ACTN4, SPR, MYDGF, THEM5, ANXA1, INPP5B, RPS19, PLOD3, PGK1, GCC2, WDR1, CTSB, RPS3, PTK7, MESD, ACSL3, ATP2B3, RPS9, PRDX5, IPO7, ATP4A, OSTC, AKR1B1, MANF, SCFD1, ANXA2, NR2C2AP, PFN2, KIF3B, CLTCL1, PSMD8, ARCN1, PGK2, CSTB, UGP2, RAB35, USP14, CES1, COMT, CRYAB, LYPLA1, TFPI2, ACTN3, RBMX, SPTAN1, HBA1, GNB1, SRP68, ACTBL2, PUF60, TNPO1, CDIPT, ARF3, ETFA, RPL15, RPL36, NEIL1, NBEAL1, CD81, HSPA1L, CAMK2D, VPS11, SRSF2, PCYOX1, ESD, BCAP31, FGR, HMGB2, LGALS1, PEPD, CLIC1, RAB18, CRMP1, ABCD3, PSMB7, GREM1, ITGA5, DDX39A, SNX1, EIF3D, BZW1, PPME1, FKBP9, TPT1, LYZL4, ELAVL1, AP1B1, PDXK, STX7, DNAJB1, DDAH2, SEC23A
Column: 41467_2022_33218_MOESM4_ESM.xlsx-Vis_AD_P_1-NAME; 41467_2022_33218_MOESM4_ESM.xlsx-Vis_AD_P_1-NAME_1
Caption: differentially expressed proteins being downregulated (Supplementary Figs. 5a, b, 6a, b and Supplementary Data **1**)  Supplementary Data 1

Genes (1502): DCTN2, PSMA8, SRM, ACTR3B, ITIH2, COPB2, FLT1, TMSB4X, D2HGDH, AKR1C3, RPS10, CPNE3, AKR1C2, DDX17, LETM1, FIS1, COPB1, PGM2, IMPDH2, NONO, RPL12, RECQL, EIF4A1, SPCS2, CD44, MYL12B, LSS, SLC1A5, RCN1, RPS7, ATP2B4, XRCC6, PSMD4, PCBP2, AHCY, H6PD, ITGB1, ACSL4, RAB4B, TIMM9, KYAT3, RAB12, ARHGAP1, ERP44, CPM, IPO7, HMGB2, PTX3, ARSA, FBN2, RACK1, DDX6, RPL30, WDR1, ECI1, SLC25A31, C1QBP, UBA1, FHL2, UBQLN1, GPI, HBD, MYH14, QARS1, PITPNB, AKAP12, GSTK1, TWF2, GLRX3, AWAT2, ARL15, AK3, GORASP2, TXNDC17, PRDX4, CDC42, DDX39A, H2BC18, ATXN10, CAVIN3, PHB1, LIMS1, INA, MYO1C, SAMD15, CNOT3, CDK18, APMAP, RNH1, CTTN, LRRC59, NME2, NEXN, TIMP1, PLOD1, ARPC4, RRBP1, PLOD2, HSPA8, NOG, SEPTIN14, SERPINB2, SERPINB1, AOC2, CBR3, USP14, FGR, EIF2S2, DLD, ALDOA, LDHB, GNAI1, OLA1, PEPD, CLIC4, NPC2, PALM2AKAP2, HNRNPDL, COL1A2, EIF2S3, ACAA2, HNRNPAB, ARPC3, DLAT, OXCT2, ACLY, CD36, HSPA1L, MYL6B, CDK6, SERPINF2, DDX5, MARCKS, VAPB, RAB39A, SRSF1, EIF3G, SEPTIN8, NPHP3, FERMT3, DNM2, GLOD4, MRC2, EIF3E, PSMA4, LDHAL6A, TUBA1B, PCMT1, ATP5PB, ACTR2, SPARC, HLA-B, FARSB, PDLIM4, SAMHD1, RAB1A, GFPT1, OCRL, HNRNPA0, TAGLN2, FASN, NDUFA9, LMAN1, SEC31A, DNAJB1, BUB3, CPNE2, ADH1A, RPS19, STAT3, CAPN1, SPTAN1, RPS11, RCN3, RAC1, DPYSL2, ANXA4, TMPO, HDLBP, PSMB7, SNRPE, GNB4, MAP3K10, NUCB1, LASP1, IAH1, TOLLIP, CCT6A, DHX9, TFRC, NOP58, EZR, PSAT1, RAN, H1-5, ME1, SEC11A, ANXA7, CDK14, ANP32A, RAB2B, KRT10, VTN, CORO1C, SEPTIN9, RPL4, CNBP, ATP1A1, HOXC11, PRCP, NIBAN2, MTDH, HDGF, VWA3B, STRBP, POR, ARL8A, TUBA1A, KHSRP, HSD17B4, DDAH2, SLC25A6, UGDH, PSMD5, TUBB4B, PGRMC1, COL6A2, RPL6, PICALM, PZP, HNRNPD, COX6B1, SLC75A1, PDHA2, RPL18, TMED10, PDIA3, NAPA, COPE, NMS, MATR3, CCM2, RAB3A, GAA, KRT16, CLTA, HM13, ADD1, PDLIM7, CLMN, USO1, HNRNPL, SEPTIN7, ATP6V1E1, AKR1B1, PRKG1, RHOA, ATP5F1D, IDH1, SPTBN4, HMGB1, YARS1, SSB, SARNP, SRSF9, HFE, GSN, TPM1, SRSF2, SRSF3, IDH3A, GPX1, KRT84, GLB1, ILK, UBE2NL, PFN2, DDX39B, DYNLL1, PPP1CB, ENO1, DDT, EIF3B, APOM, SDHA, ERP29, NLE1, DDOST, GPX8, IARS1, F13A1, MANF, EHD2, COMT, TXN, ZCCHC17, TUBB, PPIB, GRN, TALDO1, SEPTIN6, PDGFRA, NSF, LDHAL6B, NPM1, TADA2A, LDHC, HSPA6, ANPEP, ATP1B3, FBLN2, ACADS, ATP2B3, HNRNPA2B1, SRI, THBS1, TPP1, SERPINB8, AKR7L, CKB, SH3BGRL, AK4, LYN, CNKSR3, SSR4, MAP4, RAB14, SEC23A, ACADVL, PCYOX1, STX4, HNRNPA1, NAGK, MMP2, PDHA1, ACADM, TNIK, TMEM263, VCL, NSDHL, GBA1, CCDC180, PFKP, HS3ST5, FH, CDC37, HNRNPH3, RPS25, SLC25A24, TXNDC5, RPS5, PGRMC2, ALDH3A2, HEXB, PABPC1, HNRNPUL2, RPL9, IKBIP, ATP5PF, PLIN1, COX5B, QDPR, PRPF40B, GSS, RPL27, STT3A, PAFAH1B2, FKBP1A, GSR, TOMM70, ARHGAP25, MAPK1, RETSAT, DCTN4, ETFB, FLT3, CDK12, TGM2, STRAP, GSTM1, PTGS1, GNAT3, RPL18A, SRSF7, PDCD6IP, LIPT2, PSMD3, APOE, CNDP2, SQOR, PSMA6, HTRA1, SPSB1, PPP1CC, ALCAM, MYH10, TUBA3E, GNA12, PGAM1, PLPP3, ACTN1, ENO3, ECHS1, AFG2A, HADHA, MRPS9, GLRX, APTX, MACROH2A2, RPL15, KRT75, SRP9, RPS27A, CCT7, DDX4, APLF, DES, ACTC1, DPYSL3, KANK2, AHCYL1, RTCB, COPA, AIFM1, TUBB2A, MME, RPS27, FLNA, HSPA4L, RAB5B, TUBA1C, MARS1, TUBB8, LDHA, HSPB6, H4C1, RANBP1, GNS, ATP5PO, ACTN2, PSMD1, MYH9, PRDX5, EPHX1, CDK13, MT-CO2, RPLP0, ATL3, EEF1B2, HEBP2, CCT2, ACSL5, ADK, KRT2, AFP, ANKRD62, PANK2, PCCA, TM9SF3, GLT8D1, DSTN, PSMD2, CAPN2, MSN, CPNE5, SFXN1, CHCHD3, RAB3D, PDGFRB, THY1, IL17B, PGM3, HNRNPM, TMEM176A, DPP7, FABP4, ATP2A3, SH3GL1, ACSL1, UCHL1, CKAP4, EPB41, ANXA2, OAT, COL6A1, CD81, ANXA1, RAB37, PTK2B, HSPA2, PYGM, SNRPD3, TPI1, NUCB2, MAPK13, ANXA11, STAT1, POTEI, GNAL, GAPDHS, HSP90B1, RAB30, EIF2S1, LZTS2, NDUFV2, ACTR3, LIMA1, NPEPPS, RPS20, AARS1, PSMA7, PREP, ATP2B1, PSMC5, DDX3Y, IBTK, GSPT1, FTH1, COMP, SGSH, MYDGF, GRIPAP1, CTNNA1, MTAP, ENG, RAB5A, ATP1A4, SAR1A, BCL2L13, XPO1, HNRNPH1, DYNC1LI2, TUBB6, AMDHD1, NME1, PCBP3, KHDRBS1, KIT, RUVBL2, PAICS, HP1BP3, RFTN1, CAMK2A, FBL, ACACA, CCT6B, RBMXL2, ZFP36L2, PLS1, NBEAL1, H1-2, ACTB, RAB6A, MIF, HSP90AB1, ERLIN2, MACROH2A1, HNRNPR, CES1, MAP1B, CAT, CAPNS1, CDIN1, CTHRC1, NDUFS3, ATP5MF, FHL1, GBE1, CPNE7, RPL22, ICAM1, PCNA, FKBP5, PCBP1, FDXR, PSMD14, KCNIP2, CYP2C8, HIBADH, COX7A2, PRKAA1, ATP5F1A, PABPC5, TUBA3C, IFI16, POGLUT3, CTSA, TTLL12, MYL3, RTRAF, KRT5, FGFR3, RPS9, RABGAP1L, FLT4, ASPH, PRKAR2A, OTUB1, SCP2, PLD3, RPL27A, P3H1, ACTA1, PRPF19, FBN1, PDHB, SOD1, RAB43, LIPE, A2M, PLIN3, NAP1L4, HBA1, UBAP2L, SNX3, NIT2, HSPH1, TIMP3, DNM1L, TPD52L3, GLIPR2, HBE1, RPS3, NACA, PKM, RPSA, CAP1, BCAP31, ADIRF, G3BP1, ECHDC1, APOA1, LARS1, BSG, ZNHIT2, TPPP2, LMCD1, PSMB6, LCN2, MDH1, PAIP1, NEFH, ACTR1A, GPD2, BPIFB1, CALML3, MAPK3, KATNAL2, SEC22B, HADHB, FUBP1, ENSA, ARF4, LMNA, LGALS3, PPIAL4A, EEF1A1, ACTA2, PSAP, SNX2, RPL14, YES1, RUVBL1, TF, AKR7A3, EIF4G1, HSD17B11, PGK2, TKT, YBX3, OSTF1, RAB15, H2AZ1, PLG, RSL1D1, SHMT2, ATIC, PA2G4, PGK1, CAPZA1, IGF2BP2, CDIPT, PRAF2, TARS1, PEA15, MYADM, PTPN11, PLGLB2, MYO15B, CPNE8, CYCS, PDLIM5, KHDRBS3, RPL8, EIF4A3, PSMA5, KRT6B, SEC13, FLOT1, KRT6C, PSMB3, TMEM119, KRT77, UTS2, NDUFB10, LAMP1, CNPY2, NDUFS1, DHX15, HSPB1, RPL13, H2AC6, STOM, H2BC17, NLRP14, ADH1B, KDR, NDUFS8, USP5, MYL9, GARS1, TLN2, G6PD, PSMD11, STOML2, PXN, COLGALT1, RPS4X, COL1A1, CAVIN1, RAB39B, GPD1L, RANBP6, RDX, EEF1D, SNRPD1, RAB10, RPS17, EIF3L, ADH5, AIMP1, ADA, FKBP10, POTEE, RAB3C, TMT1A, HOXC6, CPNE9, COXFA4, TMX1, CAST, PFKL, RPL17, HMOX1, CLEC3B, SEC24C, TPM4, PSMB4, RAB1B, RPL11, UBE2L5, KALRN, RAB18, PFDN5, HNRNPCL1, HLA-E, KPNB1, EFEMP1, RAB21, CNN1, MYLK, PAFAH1B1, SNX9, FBLN1, RPL3, RBM3, PNP, RPL10, CTSL, SERPINH1, TECR, GNAS, SURF4, MYL6, EIF6, LAMC1, MPC2, DNAAF8, GSTO1, ACY1, ANGPTL7, PTBP1, F2, GABRR1, YWHAH, MAK, EP400, PPP2CA, ITGAV, LURAP1, SFXN3, MAOA, PRDX3, SPTBN1, TRIM4, GLS, GALK2, VIM, XPNPEP1, ATOX1, SFPQ, KRT19, RBP4, ACOT1, RPL7A, ASNS, TNS1, LCP1, PARVB, TUBB1, MYH11, PSMC1, TUBB4A, ACO2, PYGL, ECT2L, HSPA5, BASP1, GDI1, FN1, RPS13, REV1, ALDH2, CPOX, PTGR1, PABPC4, SERPINA7, ANXA5, BZW1, PHGDH, PSMD13, RRAS2, SLX9, CAV3, RNPEP, ALDH9A1, UBE2V2, VBP1, GNAT1, CLIC1, CFAP74, HAUS4, PSMA2, LTF, DARS1, VPS26A, SEPTIN2, TFPI2, CFL1, SSR1, LGALS1, CYB5R3, AKR7A2, ATP1A3, GFUS, AKR1C1, SEC24D, RAB35, CAPG, VCP, RPS21, PLIN4, RASA3, PSMC2, RRAGB, ATP5F1C, CSE1L, SYNCRIP, P4HA2, MTA2, SLC25A3, PSPC1, DNAJB4, ALDH1A3, PRDX1, S100A11, CEP250, COX6C, PRPH, GRHPR, NPLOC4, NMT1, ZNF518A, UQCRC2, S100A10, PABPC1L2A, PRDX2, PSMB1, MYO1B, DERL1, MGLL, CBR1, KANSL1, SAR1B, AK2, SCRN1, DVL2, RPS28, UQCRB, CPNE6, FLNC, ARPC2, GANAB, BANF1, RO60, ECH1, IMMT, KRT1, CDK3, NAA10, NAP1L1, PPP5C, TRAPPC3, RBMXL3, TOMM22, COCH, GDI2, HCK, EMC2, EXD1, B2M, HNRNPH2, BAZ1A, PSMB5, ACTG1, CTSC, BLK, PRKAR1A, CALCOCO2, GNA13, RPS6, SYMPK, ERAP1, MICAL2, PSMC4, KRT27, HACL2, HMOX2, PUF60, ALDH7A1, C9orf152, UQCRC1, IPO5, PYGB, MYOF, NUCLEOLIN, EIF3A, RPL10A, C4orf36, FERMT2, TCP1, HNRNPUL1, SETSIP, RPS3A, TWF1, AOC3, GPD1, GINS1, DDX1, KIF5C, MGST1, PECAM1, DCLK1, GNB1, DYNC1I2, FUS, CALR, CORO1B, GNAI3, COPG1, XPNPEP3, INF2, FABP5, SUB1, APEX1, SLC3A2, TKFC, EEA1, YWHAZ, CSTPP1, ESYT1, CS, POTEJ, ACOT7, ADH4, GMPR2, PGLS, GC, SDHB, PTGS2, DAD1, RSU1, BLVRB, EHD3, CYB5A, PPIA, SPARCL1, PRXL2A, NUTF2, FTL, VAMP2, GSTM2, ABHD14B, DBN1, TPM2, TFG, TAGLN, CAB39, SARS1, AP1B1, CYBRD1, MYO15A, KIF5B, STX7, RAB13, RTN4, RHOG, SERBP1, EEF1G, CDCA8, FAM162A, TRIM25, GGT5, ARF3, CDK1, CTSZ, ABCD4, ADH7, ACO1, IDH2, AK1, ALDOC, ARPC5, GNG12, ATP4A, CDK17, ULBP3, HSPA9, EPDR1, EPRS1, RAP1A, YBX1, KATNAL1, ARPC1B, PSMC3, LUC7L2, DYRK4, CALM1, SAE1, RPLP1, PSMB2, MAPK15, NOMO3, SEC23B, HSP90AA1, ACTBL2, UBA52, RAB2A, COL6A5, FAH, TUBB8B, ACSS2, SNRNP70, TXNL1, EIF4A2, HK1, NQO1, ARCN1, CTSB, GLO1, CSTB, RNF135, EIF3M, SYPL1, EIF4H, SRP14, ALDH18A1, COPS4, GNB2, CD248, CTIF, RAP1B, MAT2A, WARS1, CTSD, ATP1A2, LPP, DBI, SUGT1, RAB33B, OXCT1, MDH2, PGM1, PDLIM1, SRP68, RNASE12, RPL5, SUMF2, RPL7, INAVA, BCL2L14, CAMK2D, RHEB, RALA, GYS1, HSDL2, TPD52L2, EIF2B3, QKI, TUBAL3, CCDC112, COX4I2, NOP56, FGFR1, XRN2, RPS14, LMNB2, SRSF8, OXSR1, PSMA1, CAPZB, PARK7, GNPDA2, AP2A2, CSRP1, P4HB, EIF3D, LMAN2, YWHAE, MYO9B, PSMD12, PDIA4, GLUD2, RRAS, MAT2B, FSCN1, PPP2R2A, SLC12A7, ENO2, HSPA4, VDAC3, PGD, EPB41L3, WDR70, MTFMT, NEFM, PGAM4, ESD, GSTT1, NAMPT, H2BC1, CCDC85B, PABPC3, RALY, RAB6B, MAPK9, COL12A1, ARHGDIA, CAPNS2, EEF1A2, TNC, ST6GALNAC4, RPL24, HLA-G, PDCD6, PFDN2, AKR1A1, ARF5, PPFIA2, PPP2R1A, MTX1, ETF1, SCARB2, SAXO4, PTGIS, HSPD1, BAG3, AP3B1, EEF2, COL3A1, DDX3X, HNRNPU, FGFR4, VASN, VAPA, PSMC6, GSTM3, RAD23B, CRMP1, HNRNPK, KRT13, HLA-C, SEPTIN11, GNPDA1, NDUFA13, AHSG, PPA1, LOC102724023, KRT25, OGDH, ARL8B, HNRNPA3, GOT2, COX4I1, UGP2, KRT28, ALB, RPS23, WDR87, SLC25A1, EIF5A, NDRG1, ASMTL, PHB2, APOA4, YWHAG, RPL36, PSMD6, ILF3, PURA, SNRPB, STX12, GLUL, GPNMB, SERPINC1, KRT24, CPNE1, RAB8A, CIRBP, TGFBI, ISLR2, RIOX1, TXNL4B, CRABP2, SNTB2, HK2, RBMX, PTPN12, CCT5, RAB5C, CILK1, TDRP, TRAP1, ACTR1B, CPNE4, PPP1R7, H2BC13, RPL13A, TRIML2, GSTP1, LAMTOR3, ATP12A, CTNND1, SND1, TLN1, CAV1, MTHFD1, MLEC, IGF2, MVP, CNN3, FYN, SELENBP1, TIMM13, HSPB7, ERLIN1, DBNL, SSBP1, PRDX6, KRT9, CLTC, COL6A3, ADH1C, VPS35, NARS1, UAP1, LAP3, TPT1, TPM3, TLE1, VARS1, DECR1, UBE2I, CAMK2G, LCK, NAGA, COX5A, GSTM5, P4HA1, HSD17B12, TXNDC12, ANXA6, HLA-A, CAND1, GBP2, MAGI1, IQGAP1, ALDH1B1, PSMA3, PRMT1, ASS1, SET, RPS8, TRIM58, TUBA8, ACTN3, FLNB, MISO1, ATP6V1G2, HNRNPC, CDK2, NT5E, GART, ATP2A2, CAMK2B, ST13, RARS1, SLC25A4, SNAP91, UGGT1, CCT3, ARRDC4, RPS15A, MCTS1, NNMT, AP2A1, KCTD12, TMEM43, RPA3, ZYX, VKORC1L1, STIP1, TXNRD1, HNRNPCL3, SRPRB, CFL2, UTP14A, PITRM1, SNU13, NANS, ACTN4, GNAT2, MAP7D3, PKLR, ATP6V1A, CNP, DUSP23, RPN2, EWSR1, IMPA1, AHSA1, TRIM54, PMFBP1, NAPB, CRYAB, VDAC1, NEFL, ATP2A1, MRTO4, ELAVL1, GLUD1, CRTAP, KRT6A, PSME1, CLPTM1, SLC25A5, CCT8, COTL1, KRT17, EVPL, RBM8A, HEBP1, EIF3F, SEC61A1, DDB1, YWHAQ, RAB8B, PPP1R9B, RPS2, PRKCSH, MRPL12, CDK4, MAP1LC3B2, PEBP1, TUBA4B, HSPE1, CANX, PGAM2, XRCC5, PC, RAB3B, PFN1, RPS16, HADH, SFN, ERGIC1, TFAM, RPS18, RPS12, CYC1, ACSF2, HSD17B10, SNX1, HYOU1, NDUFS5, APRT, YWHAB, UQCR10, EHD1, SOD2, CCT4, SLC25A11, IDO1, CRK, RPLP2, RPL32, PLS3, CLTCL1, HNRNPF, PPP3CA, GAPDH, GOT1, ACAT1, ETFA, AP2M1, PPP2R1B, RAB7A, AP2B1, SEPTIN10, AKR1D1, PPA2, TRIM28, ACSL6, ILF2, FDPS, ANKRD27, PABPC1L, CAPRIN1, RPL23, PDXK, AHCYL2, CD59, TAGLN3, IGF2BP3, CAPZA2, CALD1, ERO1A, TUBB3, RPN1, MAP4K4, RAB4A, DLST, ARL6IP5, PTGES3, KRT14, C3, PDIA6, TARDBP, VAT1, GNAO1, TUFM, CMPK1, FKBP9, UBE2N, HNMT, ISOC2, RHOC, C4A, U2AF2, GNAI2, PAPSS2, PPP4C, ATP5PD, HSPA1A, LMNB1, CNN2, RPS4Y1, SERPINB6, PLIN2, NDUFB11, RPS24, VDAC2, DAZAP1, CALU, BZW2, KRT79, ATP5F1B, SH3BGRL3, SRPRA, UBE2M, PARVA, SUCLG2
Column: 41467_2022_33218_MOESM4_ESM.xlsx-Sub_AD_P_1-NAME; 41467_2022_33218_MOESM4_ESM.xlsx-Sub_AD_P_1-NAME_1
Caption: differentially expressed proteins being downregulated (Supplementary Figs. 5a, b, 6a, b and Supplementary Data **1**)  Supplementary Data 1

Paper: PMC9521555 (part 2 of 2)
